Source: Rummagene, which extracts columns of genes from supplementary tables. Genes are given as human symbols even where the study used another organism, and not in the table's order.

Genes (49): TRMT9B, GSTT1, IL22RA1, CACNA1I, NAV3, NOS2, ADRB2, AOAH, HLA-A, SERPINA1, TGFB1, PTGS2, IL13, IL1A, NOS1AP, IL1RN, MUSK, LAMA2, IL33, POSTN, PARS2, TNF, LTF, PTGDR, CFTR, IRAK4, IL6, DCBLD2, MSRA, LTA, CD14, LAMB1, IL4, IDO1, IL33R, TRIP12, TP73, HLA-C, MET, LTC4S, NOS1, RYBP, IL1B, IL1R2, HLA-B, TLR2, TNFAIP3, COL26A1, MMP9
Column: v1.xml-Table_1-Gene

Paper: PMC3715963
